Paper: PMC12841887
Source: Rummagene, which extracts columns of genes from supplementary tables. Genes are given as human symbols even where the study used another organism, and not in the table's order.

Column: ijms-27-01083.nxml-Table_1-Abbreviation
Genes (11): AREG, CYTIP, ICAM4, OSM, PTGS2, PTX3, RBBP6, SEMG1, TMEM45A, TOB1, TRIM69
